Gene lists read by software from the paper's tables and supplementary files (Rummagene). Names were converted to human gene symbols, whatever the organism studied; row order is not kept.

Genes (9): FAM114A1, BBS12, IL33R, TLR10, IL18RAP, TLR6, IL18R1, IL36R, GAL3ST2
Column: Table1.xlsx-Sheet1-Gene

Paper: PMC12748174
